Gene lists read by software from the paper's tables and supplementary files (Rummagene). Names were converted to human gene symbols, whatever the organism studied; row order is not kept.

Genes (5): ERG, FLI1, GATA2, LMO2, RUNX1
Column: 41467_2022_34211_MOESM10_ESM.xlsx-Fig_3_a-Intermediate

Genes (251): AFF1, AGO1, ARHGAP35, ARID1B, ARID2, ARID3A, ARNT, ASH1L, ATF2, ATF3, ATF4, ATF7, BACH1, BCOR, BHLHE40, BMI1, BRCA1, BRD4, BRD9, CBFA2T2, CBFA2T3, CBX1, CBX3, CBX5, CC2D1A, CCAR2, CDC5L, CEBPB, CHAMP1, COPS2, CREB3L1, CREBBP, CREM, CTBP1, CTCF, CUX1, DACH1, DEAF1, DNMT1, DPF2, E2F1, E2F6, E2F7, E2F8, E4F1, EGR1, EHMT2, ELF1, ELF4, ELK1, EMSY, EP300, EP400, ESRRA, ETS1, ETV6, EWSR1, FIP1L1, FOSL1, FOXA1, FOXK2, FOXM1, FUS, GABPA, GABPB1, GATA1, GATA2, GATAD2A, GATAD2B, GMEB1, HCFC1, HDAC1, HDAC2, HDAC3, HDAC6, HES1, HMBOX1, HNRNPH1, HNRNPK, HNRNPL, HNRNPLL, HNRNPUL1, IKZF1, IRF1, IRF2, JUN, JUNB, JUND, KAT2B, KAT8, KDM1A, KDM4B, KDM5B, KLF16, L3MBTL2, LEF1, MAFF, MAFK, MAX, MBD2, MCM2, MCM3, MCM5, MCM7, MEF2A, MEIS2, MGA, MIER1, MITF, MLLT1, MNT, MTA1, MTA2, MTA3, MXI1, MYBL2, MYC, MYNN, NBN, NCOA1, NCOA2, NCOA4, NCOA6, NCOR1, NEUROD1, NFATC3, NFE2, NFIC, NFRKB, NFXL1, NR0B1, NR2C1, NR2C2, NR2F1, NR2F2, NR2F6, NR3C1, NRF1, NSD2, NUFIP1, PCBP1, PCBP2, PHB2, PHF20, PHF21A, PHF8, PKNOX1, PML, POLR2A, POLR2G, PRDM10, PRPF4, PTBP1, PYGO2, RAD51, RB1, RBBP5, RBFOX2, RBM14, RBM15, RBM17, RBM22, RBM25, RBM34, RBM39, RCOR1, REST, RFX1, RFX5, RLF, RNF2, RUNX1, SAFB, SAFB2, SAP30, SETDB1, SIN3A, SIN3B, SIRT6, SIX5, SKIL, SMAD1, SMAD2, SMAD5, SMARCA4, SMARCA5, SMARCB1, SMARCC2, SMARCE1, SMC3, SNRNP70, SOX6, SP1, SREBF1, SRSF7, SRSF9, STAT1, STAT2, STAT5A, SUZ12, TAF15, TAF7, TAF9B, TAL1, TBL1XR1, TBP, TCF12, TCF7, TCF7L2, TEAD4, THAP1, THRA, TRIM24, TRIM28, TRIP13, U2AF1, U2AF2, UBTF, USF2, XRCC3, XRCC5, YY1, ZBED1, ZBTB11, ZBTB2, ZBTB33, ZBTB40, ZBTB5, ZBTB7A, ZBTB8A, ZEB2, ZFP91, ZHX1, ZKSCAN1, ZMIZ1, ZMYM3, ZNF143, ZNF184, ZNF24, ZNF274, ZNF280A, ZNF282, ZNF316, ZNF318, ZNF384, ZNF407, ZNF592, ZNF639, ZNF830, ZSCAN29, ZZZ3
Column: 41467_2022_34211_MOESM10_ESM.xlsx-Fig_3_b_Heatmap-Intermediate; 41467_2022_34211_MOESM10_ESM.xlsx-Fig_3_f-Gene_Name

Paper: PMC9622910
